Source: Rummagene, which extracts columns of genes from supplementary tables. Genes are given as human symbols even where the study used another organism, and not in the table's order.

Genes (7): GBA1 HLA-DRB5 TMEM175 SNCA PINK1 LRRK2 PRKN
Column: cells-14-01161.nxml-Table_1-Gene_Locus

Paper: PMC12346353
